Paper: PMC7036277
Source: Rummagene, which extracts columns of genes from supplementary tables. Genes are given as human symbols even where the study used another organism, and not in the table's order.

Column: peerj-08-8662-s003.docx-0-SPARC
Caption: Dalian, China according to the manufacturer’s instructions. The specific primers used are shown in **Table S1**  Sequences of the primers used in qRT-PCR  Click here for additional data file
Genes (12): CRABP2, PLCL2, AKR1C3, FRZB, AKR1C1, KLRC2, GAPDH, DIO2, ANXA10, MCTP1, PTGS2, EN2

Column: peerj-08-8662-s004.xlsx-62_genes_were_upregulated_in_th-Supplemental_Table_S2_62_genes_were_upregulated_in_the_EN2-Eca109_cells_as_compared_with_the_NEO-Eca109_cells_Related_to_Figure_5A
Caption: examine their genetic expression. A total of 62 genes were found to be upregulated (**Table S2**)  62 genes were upregulated in the EN2-Eca109 cells as compared with the NEO-Eca109 cells  Click here for additional data file
Genes (63): CSF2RA, PLCL2, DIO2, TMEM45A, DKK3, C3AR1, MOCOS, CXCL11, IL2RG, EVI2A, MAP2K6, CD248, OGFRL1, POPDC3, KLRC1, CCDC122, SMARCA1, CTSS, SPARC, HSD11B1, C1S, NMRK1, FLI1, IL2RB, CDKL3, AKR1C1, LCA5L, IGFBP3, ZNF780B, ARHGAP31, SERPINB4, EN2, PRKAR2B, ST3GAL6, FAM107B, IFI6, FPR1, PDE3B, ZNF20, GBP2, PDE7B, FRZB, BGN, AKR1C3, CRABP2, KLRC2, COL6A1, IL3RA, LAMP3, NAV1, RHOXF1, STEAP1, ADAMTS6, SH3KBP1, FAM124B, MX2, FST, TXNDC9, OAS2, COL6A2, KLRC3, PRAMEF19, PKIA

Column: peerj-08-8662-s005.xlsx-42_genes_were_downregulated_in-Supplemental_Table_S3_42_genes_were_downregulated_in_the_EN2-Eca109_cells_as_compared_with_the_NEO-Eca109_cells_Related_to_Figure_5A
Caption: 62 genes were found to be upregulated (Table S2) and 42 genes were downregulated (**Table S3**)  42 genes were downregulated in the EN2-Eca109 cells as compared with the NEO-Eca109 cells  Click here for additional data file
Genes (42): ALPI, CD70, SLC25A53, UCP2, NR2F2, IL24, PADI3, LRRC31, TRIB3, SLC2A8, EPCAM, ALPP, SLC12A3, PPM1L, IL20, ADRA1B, ALPG, BTBD16, MAGEB3, NEURL1, TMPRSS15, CCND2, DCLK1, CDH1, SERPINE2, LSR, TMEM95, ZNF474, SLC12A8, SOX15, POSTN, LPAR1, MFAP5, CMTM8, CORO6, PON3, PSCA, OR2G2, NRG1, TMC5, ARHGAP8, REEP1
